Gene lists read by software from the paper's tables and supplementary files (Rummagene). Names were converted to human gene symbols, whatever the organism studied; row order is not kept.

Genes (2463): ADAM11, PNPLA2, CHRNA7, RAPGEF2, ZNF219, INTS6, VEPH1, STPG1, NQO1, SNX7, ZNF83, LRFN3, RIOK1, RAB2B, C1GALT1, TGFBR1, MAPT, SBNO2, RUSC2, CHMP2A, RTN4R, EIF4EBP1, IGFBP3, FBLN1, TMEM187, CDIPT, CORO1A, PEX11G, ERCC1, FUZ, SLC47A1, PYGL, PLEKHA4, SMAD9, ASPSCR1, FFAR2, MSN, PIDD1, SLC25A22, C1R, NPDC1, ADGRB2, CCDC71, TNK2, SLC4A2, NCAPH2, AMDHD2, GRN, PRPF38A, RAMP1, PIN1, MYLK, SYT9, CCDC28B, DPM3, FHAD1, ZC3H15, LOXL1, RAI1, LGI1, BBS12, ARHGAP39, PARP4, PRPH, GDAP2, TNRC18, PGLS, TSR3, LMO1, HID1, RUVBL2, TMEM141, KIDINS220, NAB2, FASTK, PLEKHH3, EGLN3, CTDSP1, CLYBL, LUM, EPC2, SLC2A8, APOBEC3C, RECQL4, SPTBN2, ITPR2, AKNA, CAPN15, NNAT, PLK2, DEUP1, CFAP20DC, CPPED1, MCCC1, STUB1, RIT2, AKR1C3, SLC67A2, CHTF18, PTPN21, HSD17B8, NSUN5, WDR90, CIAO3, FUT8, SPATC1L, CAPN6, SLC66A2, SMIM29, PYCR1, CACTIN, GRK2, CCL5, ABCA3, SRRM4, CDHR1, TUBB2A, TPBG, RNF126, C12orf75, POPDC3, LSM7, EPB41L5, GLI4, CYB5R3, AP1M1, LMO3, NOP53, PMVK, XPR1, CHST11, NDUFS8, REX1BD, GLI2, SNAP25, FDXR, PTPRK, SLC9A1, LRRC40, SGSM1, FMN1, KDM5D, DTNA, AFDN, B4GALT2, MKNK1, TMEM250, SYN3, SFI1, MED15, SLCO3A1, KCNMB4, MCRIP1, IRS2, FOXP4, SGCB, SF3B5, DIAPH2, H1-3, FZD2, PLEKHJ1, ADPRH, PHRF1, ZNF341, SH3GL3, MAP2K5, GKAP1, NPPC, NDUFV1, DBNDD1, RUSF1, GRAMD1A, CNGB1, KIFC3, PTP4A3, TMEM259, PTEN, CLGN, FAM124B, SSBP4, COL4A2, IMPDH1, NECTIN3, CCSER1, PCDH17, SYMPK, MGAT4A, PPP1R16B, CRIP2, DLK1, SF3B6, NTMT1, SSBP3, CEP19, NCLN, LYPLA2, PEX16, SLC25A39, SRCIN1, PARD6A, CDKN1A, LAMA4, NPRL3, B3GALT1, HMOX1, ACBD4, DGCR6L, RGS2, ARHGEF10L, JAK2, ZDBF2, G6PC3, MAP3K10, PAM, STK17A, SV2C, SPATS1, MGAT1, CPNE7, ALG12, BBC3, TLCD3B, NMRK1, MIER2, EHD4, TEDC1, PDCL3, TNFRSF1A, POLD2, LLGL1, MYO5A, TRAF7, EVA1A, MIGA2, TMEM94, IRS1, BOP1, CTH, NSF, LRP3, KIRREL2, MTMR11, GTF2B, ALDH4A1, H6PD, MED16, GLIPR2, GAS7, AMMECR1, MYBL1, FRMD4B, WT1, INTS1, ADD3, BLVRB, NT5C, NUBP2, NAA60, HPDL, TSC22D4, MGLL, HEY1, SNAPC2, OBSL1, CYB5D2, UQCRH, SLC7A14, EPHA8, TNFAIP2, MBOAT2, LRRC8B, DHX37, THEM6, RPL36, SOWAHC, ASPHD1, ABHD16A, PAFAH1B3, ITGA6, SYNJ2, CABLES2, GREM2, ZNF444, PSME4, ST3GAL1, IFI35, TUBA4A, SERTM2, WWC3, PKD1, UNC93B1, LSAMP, ZNF208, MED12L, ZC3H4, ZFPM2, LGR4, PDE4B, FGL1, CRYBG3, CDK18, WDR47, TMEM182, ZFHX4, HLA-E, PAPSS2, RHBDF2, CACNA1B, TSPAN13, SLC7A11, POLD1, NPHP4, SRPX, HCCS, PARD6G, CPE, ADGRG6, EFNA2, GPBAR1, SLC2A10, CHCHD5, MEIOB, NAPB, CDC37, ROCK2, PLPPR5, SLC29A2, PTHLH, TPBGL, NINJ1, RNF6, REXO1, SOX11, MTG2, ATAD3A, FNBP1L, C17orf67, MAPK8IP1, FAM89A, ZDHHC22, SART1, ENPP2, RAB36, TMEM130, ZDHHC24, ARC, NECAB3, UBALD2, PTMS, CNKSR3, CCDC171, LIN37, PRR12, CALCB, LZTS1, NID1, KALRN, PLBD1, NPY2R, FEZ1, LPP, MAP3K20, ANK3, TECR, ACBD7, RPS9, PGM1, PTPRU, WDR24, ITGB1BP1, PGAP6, NAV1, ANO4, RPLP1, SLC6A2, ATPAF1, MTUS2, HBEGF, TRAF1, PNMA3, LRATD2, GUK1, EYA4, CHCHD6, EMB, DDAH2, SLC52A2, RAI14, GPR50, IFRD2, MEIS2, MRC2, ROBO1, SMAD3, KIT, INHBA, MRPS34, AGL, TADA3, HTRA1, TRIM7, GPR22, ACSL1, AARS2, SOX2, TMEM222, NRGN, CREG1, CLBA1, SLC19A1, GALNS, CRYZ, RPS5, HMG20B, S1PR1, OTULINL, FGF1, RASEF, ATP6V0E2, DRC5, NRSN1, CPAMD8, SNED1, COL9A2, MFSD12, RIMKLA, LRCH2, MTURN, PAXX, BCAR1, SPPL2B, TRMT61A, ID1, SLC16A2, TONSL, SH2D3C, NELFB, SH3YL1, LRIG1, HEXIM2, ZNF775, TMEM158, SNTA1, ZDHHC11, LMNA, DACT3, NT5DC1, FBXW5, LRRC2, BMX, PPCDC, IFI6, GDF6, MELTF, TBC1D23, DNAL4, DGKI, MT1G, FAM20C, ADAMTS19, SESN3, XYLT2, RAB11FIP5, MAD2L2, SLC10A4, NCAM2, FGFBP3, TFAP4, MAPK8IP3, NFIL3, GHDC, CYC1, FMOD, RET, PSMG4, CSRNP1, NUCB1, BMF, TOX3, PLPP6, FGGY, IFT25, CBS, SLC35F3, CAPN1, CTNND2, MPND, PLEKHG3, POR, TMEM63A, MVB12A, RNF152, ADA, SGTA, IL7, TLN2, CEP162, NOAZFP, PCBP4, ASS1, HACD1, SAC3D1, VWDE, KCTD12, PPP1R9A, PRR16, GAS6, PDP1, PDE6B, MAP4K2, NRROS, ADAM12, SLC27A1, MAGI3, PLTP, MAPK12, SMIM30, ACVRL1, NOSIP, ERBB2, SMIM45, SLC60A2, CHLSN, H4C8, BOC, ETS2, RHPN2, EAF1, MXD4, RAD54L, ATP1A3, ZFYVE28, CGRRF1, ZMAT5, CYBA, THBS1, UNC5D, TMEM219, SNX8, HFM1, PIP5K1C, GPX3, ZNF618, TSPAN15, SP1, DNASE2, SFXN3, DYNC2H1, ID2, C12orf57, TMEM45A, IL12A, SNCA, VARS2, ALDH1A3, HOOK1, ITGBL1, PARP11, DAB2IP, SIPA1, RNF149, PLA2G3, WWTR1, MMP14, IL6ST, CYP11A1, RD3, MIB2, SDC1, SLC2A4RG, SH3BGRL2, DENND2A, ZIC2, SRM, DOCK5, TUBG1, IGFBP2, MGAT5, LIPT1, MCM5, PRSS12, NPR1, CASP8, EMP3, BATF3, CCDC85B, GPRASP1, PRICKLE1, MAP2K6, ROR2, TNFRSF12A, ARHGAP29, CEBPB, ATP5F1D, HES1, AP2A1, PRDX2, TDRD7, GPSM1, METTL26, PSD, LYPD6, ARHGAP22, TLE1, ARHGEF26, TARBP2, NMB, ZNF408, VIPR2, FAXDC2, DTYMK, VLDLR, BIN1, TBC1D30, CCDC124, RBM42, GGA1, ERFE, FBXO44, MAP3K6, SH2B3, TUBB6, MED25, NCOA2, GYPE, RND3, FZD6, CREB5, NUDT1, SNX10, ZNF786, IGFBP4, COMMD4, TMEM132A, CASP9, JAKMIP3, NDUFS7, RHBG, ALKBH7, NCOA1, FBF1, LRRC45, SLC2A6, KCNK3, COPE, TMEM201, ZDHHC1, PAK1, CDC42EP1, BTBD2, FCSK, PRKCD, NMU, CAPG, FBRSL1, ZDHHC14, ARID5B, NDOR1, CDYL, IL27RA, ZYG11B, PPM1F, SGSM2, MAPK11, PGAM2, SIVA1, ARFGAP1, USP25, ARVCF, IER2, CXCR4, PDZRN3, SLCO4A1, GAL, MOK, ARHGEF7, OXR1, TIMM17B, SLC33A2, DECR2, CMPK1, OSBPL6, ADGRE5, CHODL, NCOA3, MAP1A, CEP44, RASGRP1, FAAP20, GYG2, CLN3, CELF3, ADM, MAPK8IP2, YIF1B, EDN3, PER1, ZNF84, FLII, USP38, NPR3, CZIB, SNX16, IGLON5, BNC2, ASCL1, EXOSC5, ZNF598, TMEM51, CPLANE2, GET4, ALG14, RABL6, USP24, TSPAN7, MCAM, APBB2, TNXB, TUBGCP2, GAP43, CLCN7, RNF187, CNKSR2, CHGB, GNG7, ARSJ, GDAP1, SLC39A3, CHST1, HUNK, MAML2, CSF1, USP20, BCAT2, MLLT1, SGCZ, FIBIN, SAMD10, POU3F3, MAP2K2, VPS50, MMP28, TRIM47, GAB1, ZNF560, ATG5, HS3ST2, STK33, STAC, FYCO1, RPUSD1, WFS1, ARHGAP33, LRRC4B, NCR3LG1, LMF2, MRPL28, NBAS, TOP3B, CYRIB, PIGP, DDX54, ABHD17A, RPS6KL1, HMX2, STOX2, FRRS1, DPF3, ITGB3BP, BAIAP2, ASCC1, SLC75A1, ABL1, PRRT4, ARRDC3, FDX2, BGN, RNH1, KCNH5, SCD5, SH3GL1, PDK3, COA7, UBE2Q1, EPS15, ADAMTS7, TMEM161A, PKIB, ZFPL1, PKMYT1, ROBO2, PWWP2B, SLC16A14, SCGN, NPIPA8, MPG, LAMP5, MRM1, ARHGEF4, PCSK1N, FAM234A, DUSP8, GPRC5B, ANAPC2, NAGLU, FUOM, RNF175, INTU, HACL2, CACNA2D1, GCNT2, COMTD1, PACSIN3, ZDHHC12, ANKH, TSPAN5, RRAS, TMEM198, NEFL, FSCN1, RAD23A, ZNF679, CORO1B, LMCD1, SMARCA2, PLEKHH1, LINGO1, GRAMD1B, ZMAT4, TESK1, LAMTOR4, MFGE8, CD81, PPARD, CDIN1, ABHD16B, RBM43, MRPL38, LAMA5, FKBP2, ANXA11, THAP7, NAGPA, ARID3A, FAM149A, SIRT6, FGD4, BHLHE40, KNSTRN, ZBTB7B, DPP9, PXYLP1, AKAP6, EIF4A2, ITPRIP, REEP4, PARP8, HS6ST2, ARRDC4, CNOT12, ZRANB2, SESN1, TLX2, MLKL, PNMA2, FLNA, MFAP2, IGFBP5, PAG1, PARM1, MRPS2, POLR2L, RPAP1, SYNGR1, MTUS1, DNPH1, PRKCA, FKBP1B, PROCR, SCAF1, GSTP1, NT5E, ABTB1, SERPINI1, TIMP3, MYSM1, MCHR1, HES6, MAGI1, DDX60, TSHZ2, CHERP, C14orf132, TMC6, HDAC5, PTGER2, GFER, FGFR2, BCL2L12, KLF16, ZNF697, GALNT16, LCP1, SHD, RRBP1, ALDOC, TAOK2, BDNF, NEGR1, POLR2E, COTL1, STAC2, SSNA1, DOCK7, PEPD, GRIK5, VEGFC, TEDC2, RHBDL3, COL6A3, SIRPA, RNF135, EXOSC4, UQCC3, XYLT1, ACSS2, MIF, KCNQ2, ZC3H3, CCNJL, NCOR2, RFK, RPS6KA2, NCDN, ABCD3, JOSD2, LENG8, RGS14, EVC2, CTHRC1, SCAND1, SLC6A11, NECTIN2, LARGE2, PPP1R14B, GIPC1, ECI1, SLC38A5, ZNF688, SCYL1, RPS6KA4, UNC5A, PHACTR3, LDAH, MTARC2, CTSO, DENND5B, DDC, OSBPL5, RTL1, RPS15, NSUN4, BSG, NUAK1, TCN2, GUCY1A1, BTF3L4, PDGFD, ARHGEF1, GADD45GIP1, PROX1, PAQR6, ZFPM1, JUN, ULK1, WARS2, NAT16, PXDN, EGR1, APLP1, ABCA12, LDB2, AGAP3, PIANP, PLXNB2, LRRC8D, EPHA7, MT1F, WDR18, TTLL12, SPNS2, HOMER1, ZNF644, JAG2, FGFR1, CYGB, FHIT, ABHD15, CARD19, SERPINB9, CHPF2, LGALS3BP, MICAL2, FAF1, PKIG, CDC42EP4, DPYSL5, GPS1, MCRIP2, ZBTB48, BMERB1, CRELD2, MVD, ADORA1, ADISSP, SPARCL1, NOL10, AK4, WIZ, HSD17B11, CLCN4, GPR135, CLUH, TOX, YIPF1, CAP2, NABP1, C11orf96, CX3CL1, TMEM151B, CORO6, MPV17L, SSH2, BHLHE41, CFAP410, LMF1, TOMM40, DBN1, PTK7, ZIC5, FBXL19, BBLN, RND2, BCL10, RAB3C, CHST15, CRAT, NXPH1, CACNB2, BNIP3L, ATP8A2, PKNOX2, CXXC1, SASH1, ATAD3B, FBXL14, ELAPOR2, ENOX1, GATD1, PDLIM3, TCEAL7, AHDC1, DUS1L, LAG3, SERPINE2, SERPINH1, CCDC74A, SPHK1, GREM1, ADAMTS3, TMEM101, CPT2, NDC1, SCRN2, EPHB4, THBS2, DIPK2A, DRD2, ITGA2B, TOR2A, TMEM107, ROR1, CGREF1, RNF144A, ASPNAT, DYNC2I2, MRPL4, B4GALNT3, SCN9A, NSUN3, FHL3, SLC39A8, LAMC3, COL13A1, FURIN, PAK4, NT5M, GPR85, SALL4, ARHGAP28, B4GALT7, SEMA3D, NGFR, SVIL, FSTL1, HSP90AA1, ARMC9, EMILIN1, PROK2, HS3ST3A1, ISOC1, TRNP1, PAQR4, TGFBI, LONP1, LRRC1, KAZALD1, MIGA1, OSBP2, FRZB, RSPRY1, R3HDM4, UNC5B, PCLO, SDC2, ARHGEF28, CRYGD, PRKAG2, ACADS, KIAA1217, SBF1, NEURL1, SHFL, CASP4, CSNK1G2, INF2, NLRX1, PKN2, RPS4Y1, SLC25A10, CEP131, TCF3, COL6A6, HYAL2, RPLP2, SNX18, KDM4B, MCUB, YTHDF2, MFAP4, APLNR, RHOC, L3MBTL3, SORT1, RB1CC1, DOC2B, RAB27B, FABP6, KIFC2, EXOG, ADAMTS9, ACTG2, TCF7, CDC7, LRP4, PDE10A, CACNA1H, PLA2G15, PALMD, ZEB2, STRA6, NPR2, TSPO, GIT1, B3GALNT1, ZYG11A, MSI1, RAB40C, MYBBP1A, HERC3, STC1, FASTKD4, UBALD1, MTG1, ASAP2, TENM1, CFAP300, MICOS13, MFAP3L, RAB3IL1, IER5, ODAM, AQP1, ROMO1, ZNF777, SYNE3, CDKN2C, NFKBIE, GXYLT2, FAM167A, NPL, TMEM175, MEST, SLC7A5, UBE2S, SRSF11, FAM43A, KMT5C, CTSF, MGRN1, IFITM3, ZNF154, FAM241A, ZZZ3, DYRK1B, EFCAB14, RPAP2, PGAP3, SORL1, SARS2, BAD, DUSP7, RANBP17, BCL9L, BCL7C, FGD1, SLITRK6, AKR1C1, CUEDC2, FERMT1, GPHN, B3GNT2, KIF5C, ANKS1A, EDC4, SREBF1, HS6ST1, HSF1, SEMA3C, GLRX, TRABD, APOE, PGBD5, MGMT, STIL, PTGIR, INSM2, RABAC1, OXSM, THOP1, PTPRG, TMSB4X, ANAPC11, SMOC2, DOCK10, PRR7, DKK1, SAMSN1, DDR1, KIAA1549, SLC37A4, TAGLN2, CERS1, MAN1B1, H1-10, CBLN1, DOCK9, ETFB, LANCL2, EYA1, PDLIM5, ZNF888, ENKD1, TCIRG1, MCTP2, IRF2BPL, SHC1, PLIN3, HRAS, PLEKHA7, EIF1AY, BCAS2, FAM241B, PSMB10, CCDC80, LTBP3, NECAB1, TUT4, FAM184A, GFOD2, ACD, NRIP1, NCALD, ZNF71, ITM2A, FRMD8, TMOD2, GUCY1B1, HGF, IGDCC3, QTRT1, GLYCTK, ANKRD13C, SMIM3, SELENOF, PKHD1, B3GAT3, IQCE, STX10, FAM3A, PRUNE2, SYTL4, PPARGC1B, ANO6, DOCK6, APLF, PROM1, DUSP4, NEDD4, ALYREF, RHOBTB2, SPOCK3, ARHGDIB, ACVR2A, UBE2D4, ZFYVE9, LRRC14, CPSF1, FPGS, C16orf46, CEND1, ZNF517, CRIP1, TECPR1, ABCC9, PTPRF, SLC38A10, CCDC3, TBX6, DLG4, CTBP1, ARF5, NUDT8, KATNB1, RTN2, RORC, MAP1LC3A, VSTM2A, GRIP1, CHRFAM7A, AGTRAP, BBS5, OSTF1, TEPSIN, PDE4D, YDJC, SLCO2A1, CD9, PLOD3, TIGD5, LIFR, DPP7, RRAGD, TEX264, BCL6B, SFMBT2, RAB11FIP3, HSPB6, ITGB5, COL6A2, CCDC33, DEPDC1, USP33, PPP1R37, MRPL41, ROBO3, ZNF414, IGSF3, PEX5L, RNF157, PUS1, AP1B1, ISYNA1, CTU2, PSKH1, SNRK, SYT13, SLC35D2, TUBG2, STX8, SPSB3, SMAP1, GNAQ, TTC39A, MIOS, ADAMTS17, GAMT, TMCO4, AIF1L, S100A4, DCN, VASN, LRFN4, SEMA5A, EEPD1, ACAP3, JAZF1, RHOT2, CCDC61, PDLIM2, NME4, NACAD, RELN, JMJD8, ZNF205, PPM1L, TRIM17, VASP, SH3RF3, LRRC42, RILPL2, NDUFA3, CD248, LIN28B, GPNMB, SSTR1, MGAT5B, CYP1B1, CASKIN2, JAKMIP1, KCNG1, GPR137, LY6E, DDAH1, C1QTNF6, APC2, MOB3B, IER5L, C1QTNF1, PI15, CTSH, SPARC, NPTXR, SORBS3, PPP1R35, CCNA1, JPH1, INPP5F, GPX4, ARHGAP6, CLPP, ANKRD33B, MT1X, HCN2, ERF, SEMA3F, GPAA1, INO80E, MBNL3, LONRF2, ADGRL1, GRIN1, GRIA4, ADRA2A, PIGK, AASS, CA11, UBXN11, MAMSTR, GAREM1, LZTS2, SEMA3E, TES, NCAM1, RETREG1, RAPGEF4, SORBS1, TRAPPC6A, DHCR7, WWC1, RARB, ANKRD13B, PTPRO, NR1H2, ELL, BAHCC1, NELL2, MTF2, GLCCI1, TSPAN4, UBXN6, NOTCH2, CUEDC1, CBX8, CDK8, METTL24, CSDC2, CABP1, CNTN2, AKAP7, SH2B1, GLIS2, RASA3, SHARPIN, RNF166, RGS13, AKAP12, PPP1R16A, SDSL, TFPI, APLN, TIAM2, ZYX, INSYN1, SBF2, ACOT7, MUS81, VPS28, VGF, KCNH1, DDX3Y, ITGA9, FAM78B, FKBP10, CHMP6, NMT2, EPHA2, PYCR3, PLEKHA6, FLRT3, GNA11, AP5Z1, RIMS4, DSE, ZNF335, IL4R, PIGQ, ADAMTS2, SAMHD1, TBPL1, RORA, SLC35D1, C21orf58, DICER1, THAP4, HSPA1A, H2AJ, C1QL4, HMGB2, ABCB9, EEIG1, GRM8, PLEKHA5, KDM4C, RFX2, LRP8, NDUFA11, CACNB1, C1orf52, C1orf35, PPFIA3, LAGE3, NOMO3, NR4A1, HDAC9, BACH2, RBPMS2, IGSF9, CD44, EEF1AKMT1, BAG3, FBXO8, RHBDD2, CALHM6, DCAF15, KIRREL1, CCDC22, DTX2, LRWD1, TFEB, MAST4, BEGAIN, RBPMS, DVL1, HSPBP1, FZR1, FBXO32, TBKBP1, CDH4, RAB11B, PEX14, FZD1, EVI5L, AP2S1, NDN, NAALAD2, SLC27A5, PRKD2, LIPE, RFPL1, ITPK1, TMEM160, STK40, LAMB2, MARCHF4, PNKD, NRARP, TDRP, CACHD1, NETO2, KRABD3, CDPF1, COMT, GPR19, TSPAN17, SLC10A3, ZFTRAF1, MGARP, MTLN, KIAA2013, SLC6A9, FHIP1B, SULF2, COL23A1, KIF26A, ARHGAP24, NHS, ST8SIA3, JADE2, MRPL37, ANKRD13D, FBXO6, ZNF808, KIAA1549L, PRMT2IP, PTGES2, SAPCD2, CCDC74B, FAM171A2, AMHR2, TMUB1, GSTM4, PSMB8, AAK1, AK5, FGF14, SPOCK2, TMEM109, MAP2K7, C2orf81, PSPC1, STK11IP, CCDC78, UBXN1, RCN3, PLEC, RADIL, MAP1S, ASIC1, EML6, CNTN4, JUP, ECEL1, TMEM134, ORAI1, FLNC, BEND5, ABCA2, LPAR2, ACVR1, C2CD2L, GLS2, NOC4L, PACS1, ZNF282, RABGGTB, RBMS3, GTF2F1, CXCL6, RYBP, DKK2, CALM2, EIF4E3, CGNL1, CD200, BIRC3, CALHM1, CNIH2, DDIT4, ZNF727, GCLM, PACS2, C14orf39, GRIK2, STX3, DENND6B, HMX1, PPDPF, FOXC1, STRN4, AGPAT4, ZGLP1, ZBTB45, VAT1L, TRIM36, SDC4, AHR, IQSEC2, EFHD2, ST6GALNAC5, VILL, PCDH7, FIGN, DVL2, AGFG2, SH3GLB2, USP1, EEF2, LRP5, THBS3, MOV10, FHIP2A, ZNF502, NTNG1, PMP22, TH, CDH18, RGS16, FGFRL1, EVI5, B4GALT6, SLC39A4, PNPLA6, MDK, SPINT2, FHIP2B, GSDMD, PKN1, CACFD1, TMEM117, PTPRB, GPR27, RPL5, G6PD, CAMK1D, PBX1, HLX, CDH7, ACO2, TMEM129, CMTM3, B3GAT1, PHLDA1, TEX36, SYTL3, CEMP1, RING1, ST3GAL2, GEM, MZT2B, UBE2E1, SLFN11, CCDC18, GSDME, CDK20, NECTIN1, JMJD4, IRF2BP1, KCNK1, DGKZ, ARG2, DYNC1I1, BLMH, CUL7, SYT7, ETS1, GSC, ORC1, PCNX3, NEURL1B, C1orf159, SRGAP1, SIX5, SMARCA4, SCG3, ABLIM1, MAD1L1, CDKN2A, CD24, ACADM, FAM171B, AJUBA, RBM38, HTR4, NELL1, CCDC106, QPRT, FLYWCH2, CPVL, LRRTM1, ZBTB38, CLSTN2, PDLIM4, TEX2, SMC6, RIN1, TCF7L1, TRIOBP, PENK, HAUS5, ESS2, RNF11, NEDD4L, GPR162, LIX1, CROCC, KHDRBS3, AMOTL1, TBC1D12, NELFA, TMEM208, MID1, ARHGEF40, MLST8, GAA, KCNC4, NRCAM, MAP3K11, MPP1, CTSD, ATP7A, CENPM, NRG2, MBNL2, PARP14, TBX22, ZBTB7C, RIMS3, SLC51B, IMPA2, PPM1K, AMOT, CRISPLD1, PAX5, ADGRB1, GPR158, PRPF31, BCHE, ADCYAP1R1, ITGA11, SPSB4, KANK4, SLC27A6, GFRA2, FBXL16, TKT, EXD3, CHST8, TBX3, GPD1L, RAVER2, MCOLN1, YPEL3, CSRNP3, PKN3, POU3F2, TIFA, PLD3, CPTP, XK, BRAT1, SMO, GALE, F3, ADGRL2, CTDP1, GLB1L2, DLGAP2, MYOZ3, NOTCH3, KCNAB1, CPNE2, STOML1, MSRA, HEATR5A, GPC1, NDUFA13, CA12, CLXN, GPR176, RPL8, CPNE8, SYCP2, PC, TSPAN9, GABRB3, MSX2, KCTD17, BCKDHA, DENND1B, PTGR3, NKX3-1, SPRY1, DOHH, SPATA18, SNX14, MRPL48, CORO2B, SPATA6, AGPAT2, TTC9B, RAB31, GPX1, DHRS1, ADORA2B, SIPA1L1, OAZ1, HS6ST3, SELENBP1, CYFIP2, PORCN, USP51, LGR5, COL4A1, DBH, SH3GLB1, SLC35H1, PALM, TELO2, FBLL1, ELMO1, SLC22A16, ZNF787, HAND1, LMAN2, SERINC5, BMAL1, PBX4, NFATC4, PRKCSH, SERPINB6, PELP1, NME3, NLGN4X, USP9Y, HSPG2, ZNF224, MTMR8, ZNF579, STXBP5, MXD3, MARCHF11, SIGIRR, ALDOA, ADCK2, FLRT2, TNFAIP8, C9orf72, TRMT1, GPM6B, IGSF8, SLC7A2, COL22A1, TM4SF4, ZNHIT2, ZNF213, ATP6V0C, ACTN4, MZT2A, TGFB1I1, PIAS4, EHD2, MAP6, CD151, MMP11, CYP27C1, KATNIP, ATP2B4, ZNHIT6, TSPAN18, KLHL17, TYRO3, ST6GALNAC3, RTL8A, NADK, UXS1, GEN1, FAAP100, COMMD10, ANKS6, EFCAB7, MOSPD3, KHK, SFXN5, TMT1B, NFIC, ONECUT2, SETD1A, PDIA5, NFIB, PRSS35, ARL4C, SIX3, ZNF48, MYADM, FOXO1, ST18, RPS6KB2, RNF112, OGFR, CCM2, ZSWIM8, PIEZO1, VSTM4, FKBP8, BCL11B, PLCB3, CHMP1A, SNN, SH3KBP1, TSSC4, TBX20, MAN2B1, PKP2, ZSWIM6, MVK, ZSCAN18, MAGOH, LRRC8C, OXLD1, ATP13A1, APRT, LAPTM4A, ZNF524, OMA1, RPL18A, CBARP, GCAT, INTS11, CTXN1, SCP2, MORN3, ZMIZ2, TYW3, SESTD1, STK11, SLC39A13, MREG, MAP7D2, MAN1A1, OSBPL9, CELF4, GLMN, PGF, SIL1, PUF60, SELENOO, DCHS1, CSK, ARHGDIA, SMCO4, FCHO1, CLEC4F, FNDC10, PFKL, TRAF2, TRIM28, GOLPH3L, SLC1A3, SSH3, JUNB, TUBGCP6, GIGYF1, HAGHL, IL13RA1, STS, MAST1, ATG4C, MAPK8, SUSD3, ARFGEF3, PLEKHM2, PML, FARSA, KCND1, PRDM2, TMEM87B, LYZ, MAP2K3, UPB1, CNTFR, PLSCR1, SNTG2, PPARG, MDFI, TAFA4, ZP3, IRF3, ATP13A2, WDR97, WDR13, STARD8, CFAP263, MEGF11, TBL3, PRELID3A, TIMM13, CMBL, SPACA6, HPS3, SYNDIG1, LTBP1, ZFP36L1, FAM53A, CHRM1, CBX4, GSN, ID3, PRRX2, MTMR6, PTX3, CHST12, CNNM1, ZCCHC2, PPEF1, NSG1, ARHGAP18, MBOAT1, DLX5, LRPAP1, RRP9, CEP112, PCDH18, KCNN2, GNB2, HDGFL2, MOGS, MAP3K14, TSC2, BAALC, HPS6, SLC43A1, WDR25, KCTD6, ST6GALNAC4, DBNL, PHACTR2, FAM193B, PTBP2, ICA1, ADGRB3, STON2, TMEM169, NEFH, PTGES, YBX3, RPS28, RNPEPL1, LRRC17, WRAP73, DMXL2, LMNB2, AURKAIP1, SIK2, MYLK3, PFKP, MYRF, ELAVL4, TRPT1, TOLLIP, PPP2R2B, YIF1A, TAP1, CDC34, TWF2, FEV, ACE, FUT9, ELAVL2, CD163L1, NDNF, TLE6, PEAK1, IL1R1, REEP2, XAB2, PDLIM7, CYP21A2, HDAC10, SEZ6L2, PLEKHG4B, ADRM1, SMUG1, SLC25A45, AQP5, GDPD5, SERBP1, HOXC10, GLCE, SPATA20, EMC10, GRK5, DPY19L2, MEGF10, SEZ6L, MTA1, UBE3D, GALK1, FBLIM1, MRPS12, GCK, PKIA, TAF1B, DYNLT1, ELAPOR1, CPZ, NMNAT2, DGCR6, KCNH2, CACNA2D3, DISP2, CARMIL2, FASN, RRM2, ANXA4, PARP9, FBXO38, ABHD14B, NSMAF, SLC22A17, CEP72, CDK2AP2, AGTPBP1, CHCHD10, ATP6V0A1, FBXO34, LZTR1, COBLL1, EPN1, AIP, TYK2, C7, ATF6, CYB5R5, CHN2, ANGPT2, NAT14, SSC5D, PCK2, EFNB1, MNT, LBH, FAM131A, MT2A, STRIP2, SIX4, LIPI, CLCN5, DAGLA, MIIP, ACTA2, ARSA, CCS, NCOA7, TNFRSF10A, FBLN7, GRID1, DHX30, CPEB2, ARMC6, FAM184B, ISOC2, NMRAL1, POPDC1, CHID1, ZNF574, NDUFB7, L3MBTL4, TRPM8, FAU, SDK1, SDF2L1, KIRREL3, NMI, ATN1, USP31, SYNM, KLHL36, ENOX2, UQCC4, KIAA1671, ECHDC2, SNAI2, MATN2, PTOV1, NR3C1, SMYD3, UPF1, ZDHHC2, PTPRM, WDR86, STMN3, PCOLCE, LIMD2, NRXN1, JAK1, HSPB1, TRAPPC5, C16orf86, PLCB2, MOB3C, SH3PXD2B, VARS1, CDKN2AIP, METRN, CDT1, FSD1, SAMD1, CHPF, PTRH1, NRDC, ADAMTS1, FAM221A, RANGAP1, TMEM240, ZNF500, FRMD4A, DACH1, GSG1L, SORBS2, PSEN2, SDF4, CEP164, ALPL, KIF13A, ACP3, ZNF512B, DRAP1, LIG1, NOL12, TENM3, JUND, TBX2, ATRNL1, RERG, KITLG, NPM3, MMP17, FBXW9, WDR81, PARVA, ZBTB18, TPRA1, MRPL23, MIER1, WNT6, H2AC8, CD47, TERT, CACNA1C, DCX, TP53I13, CADM3, CCDC9, PTK2B, LIMK1, SLC35G1, DNAH14, LTBP4, NPY, DDX49, FAM111A, TRIM67, PLCXD3, ITGA4, MYT1, PEMT, SNX24, TMEM108, RFX1, POLRMT, MT1E, IFI27L1, LGALS3, SYNGR2, SCN3A, NIBAN2, NEK1, MRPL55, NFKB2, VIP, MAP3K9, SPAG4, NACC1, PTPRR, CC2D1A, NOC2L, RGS17, ARHGEF6, COL1A1, GRIA2, ZNF804A, DHRS11, PGM2L1, SCRIB, CLTB, CYSLTR1, DNTTIP2, ZDHHC8, MLLT3, DLC1, NTHL1, LCA5, PPFIBP2, CTNNBIP1, GFRA3, FLYWCH1, LRRN3, CUX2, GCH1, RPF1, COL26A1, P4HA2, BLK, SH3BP1, SLC16A7, RNF208, PPP1R14A, CYP2J2, MPST, LIN7B, GPC3, RIN2, ELN, CXADR, ZBTB8A, EML5, PUM2, TAFA5, BSN, C21orf91, DDX1, E4F1, TRIB2, COX8A, CYSTM1, DNAH2, C1orf21, CHORDC1, CIC, SGPP2, UTP6, RORB, PTPRN2, ZNF420, GJA1, AAMP, SYNPO, VAMP5, TRIM55, TICAM1, RFNG, GNG2
Column: 12881_2019_767_MOESM3_ESM.xls-S1_shHIF1A_NX_vsCTR_NX-Table_S1_shHIF1A_NX_vs_shCTR_NX
Caption: this study are included in this manuscript and in Additional files 1, 2 and **3**  Table S1. shHIF1A NX vs shCTR NX; Table S2. shHIF1A HYP vs shCTR HYP; Table S3. shCTR HYP vs shCTR NX; Table S4. Probes shCTR HYP vs shHIF1A HYP; Table S5. Probes shCTR HYP vs shCTR NX; Table S6. NB annotated enhancers; Table S7. Genes surrounding 14 probes. (XLS 1732 kb)

Paper: PMC6390360 (part 1 of 2)
